Source: Rummagene, which extracts columns of genes from supplementary tables. Genes are given as human symbols even where the study used another organism, and not in the table's order.

Genes (81): A2M, ACLY, ACTB, ACTN4, AHCY, ALB, ALDOA, ANXA2, ANXA5, ANXA6, ATP1A1, BSG, CCT2, CCT3, CCT5, CD63, CD81, CD9, CDC42, CFL1, CLTC, EEF1A1, EEF2, EHD4, ENO1, EZR, FASN, FLNA, GAPDH, GNAI2, GNAS, GNB1, GNB2, HSP90AA1, HSP90AB1, HSPA5, HSPA8, ITGA6, ITGB1, KPNB1, LAMP2, LDHA, LDHB, LGALS3BP, MFGE8, MSN, MVP, MYH9, PFN1, PGK1, PKM, PPIA, PRDX1, PRDX2, PTGFRN, RAB14, RAB1A, RAB5B, RAB5C, RAB7A, RAB8A, RAC1, RAN, RAP1B, RHOA, SDCBP, SLC3A2, STOM, TCP1, TFRC, THBS1, TKT, TPI1, TUBA1C, UBA1, VCP, YWHAB, YWHAG, YWHAH, YWHAQ, YWHAZ
Column: 13287_2024_Article_3708.nxml-Table_3-Gene_symbol

Paper: PMC10988864
